Paper: PMC2795970
Source: Rummagene, which extracts columns of genes from supplementary tables. Genes are given as human symbols even where the study used another organism, and not in the table's order.

Column: 1753-6561-3-S7-S69.nxml--Gene
Caption: Tables 2 and **3**  Significant SNPs in chromosomes 19ARID3AABCA7BRUNOL5KIAA1881-MED26GLTSCR1
Genes (6): ARID3A, CELF5, MED26, PLIN4, ABCA7, BICRA
